Source: Rummagene, which extracts columns of genes from supplementary tables. Genes are given as human symbols even where the study used another organism, and not in the table's order.

Genes (14): ASTE1 DCLRE1A DNA2 ESCO2 EXO1 INO80C PCNA PPP5C RPS3 TP73 TRIP13 UBE2NL UNG XRCC3
Column: crt-2018-052.nxml--Gene
Caption: addition, we observed that EBC-CR3 cells had less DNA repair-related gene expression than EBC-CR1 (**Table 2**)  Fold change of downregulated DNA repair gene expression on gene ontology analysisEBC-CR1/EBC-1ASTE1DCLRE1ADNA2ESCO2EXO1INO80CPCNAPPP5CRPS3TP73TRIP13UBE2NLXRCC3UNG

Paper: PMC6639226
